Paper: PMC11963382
Source: Rummagene, which extracts columns of genes from supplementary tables. Genes are given as human symbols even where the study used another organism, and not in the table's order.

Column: fvets-12-1546091.nxml-Table_1-Gene
Genes (8): CD34, CD44, GAPDH, HLA-DRA, NT5E, PECAM1, PTPRC, THY1
